Paper: PMC12610662
Source: Rummagene, which extracts columns of genes from supplementary tables. Genes are given as human symbols even where the study used another organism, and not in the table's order.

Column: molecules-30-04279.nxml-Table_13-Formula
Genes (7): ATP5PF, F2, F3, F5, F7, F8, F9
